Source: Rummagene, which extracts columns of genes from supplementary tables. Genes are given as human symbols even where the study used another organism, and not in the table's order.

Genes (466): ABAT, ABCG1, ABTB3, ACER2, ACO1, ACTR3B, ADAMTS15, ADARB1, AFAP1, AHCYL1, AHDC1, AIMP2, AKAP10, AKAP13, ALOX5AP, AMZ1, ANGPT4, ANGPTL6, ANXA13, AP1AR, APOL3, ARF5, ARHGEF17, ARHGEF28, ARID1A, ARID1B, ARMC8, ARNT2, ARTN, ASAP2, ATAD1, ATG14, ATP10D, ATP2B1, ATP6V0A2, ATP8B2, AXDND1, B3GALNT2, BAIAP2, BBX, BCAR1, BCAS3, BCL11B, BCL2, BCL2L14, BCL3, BEND7, BICC1, BLM, BRD2, BRINP3, BYSL, C10orf90, C1QTNF2, C1orf115, C1orf54, CABP2, CACNA1G, CACNA1I, CADM2, CALHM1, CAMK2D, CAMK2N1, CAMTA1, CAST, CATSPERZ, CBY2, CCDC152, CCDC172, CCND2, CD164, CD6, CDC42BPA, CDCA4, CDH10, CDH20, CDKAL1, CFDP1, CHD5, CHRNG, CHST12, CLDN19, CLEC1A, CLK1, CLK3, CLSTN1, CLSTN2, CMAS, CMIP, CNNM3, CNOT9, COA7, COL11A2, COL15A1, COL8A1, COL9A3, COXFA4, COXFA4L2, CPA4, CPEB2, CPT1A, CRACR2A, CRYBA1, CRYGN, CSMD1, CSNK1A1, CTH, CTNND2, CXCR5, CYS1, DAAM1, DAOA, DAPK2, DAPP1, DCAF4L2, DEPTOR, DGKZ, DHCR24, DIP2C, DIRAS1, DIRAS3, DKK4, DNAH17, DPF1, DPP10, DPRX, E2F7, EDIL3, EEF1A1, EFNA5, EHBP1L1, EIF1AD, EMC8, EMP2, ESR1, EXOSC4, FAM107B, FAM135B, FAM184A, FAM20A, FANCL, FARP1, FBLN1, FBXO3, FEM1B, FGD4, FGF14, FGFR1, FKBP5, FLT4, FRMD6, FSD2, FTL, GABRB3, GAK, GALNT18, GALNT9, GCSAM, GDNF, GNG2, GOLIM4, GPAM, GPC6, GPR157, GPR37, GRAMD1C, GRIN2B, GRK6, GRM3, GRXCR1, GSDMC, GTF2H4, HACE1, HDAC4, HEATR6, HERC6, HIVEP3, HLA-E, HMGA1, HMGA2, HMHB1, HOMEZ, HOXA2, HOXA5, HOXD3, HS3ST3A1, ICAM3, IGF1, INPP5A, INTS4, IRX1, IRX4, ISCU, JADE2, JRKL, KCNA2, KCNA4, KCNK13, KCNMA1, KCTD9, KIAA1549L, KIF20B, KIF26A, KIF2B, KIF3B, KIRREL3, KL, KLF5, KLHL29, KLHL33, LAMP1, LETM1, LGALS3BP, LOC728392, LPCAT1, LRATD2, LRFN5, LRRC32, LTB, LYN, LYNX1, MAD1L1, MANEA, MAP3K3, MAP3K7, MCF2L, MCHR1, MCPH1, MCTP2, METTL26, MGAT4A, MIA2, MIDEAS, MIEN1, MLLT10, MMP16, MNX1, MOCS1, MRAP2, MRPL3, MSMO1, MSRB2, MTNR1A, MUCL3, MXRA8, MYADML2, MYH11, MYL6, MYO1E, MYT1L, NCAM2, NEK1, NFKBIE, NGFR, NKX2-1, NKX2-8, NOSIP, NPAP1, NPDC1, NPS, NPSR1, NPTN, NR5A2, NSG1, NTF3, NTM, NUAK1, NUDC, NXPE3, NYNRIN, OAF, OCIAD1, OR10A3, OR10H4, OR52M1, OSM, OTOP1, OXR1, PACS2, PARP11, PATE4, PCDH15, PCDH9, PDE8A, PDGFD, PDHA2, PEX2, PGR, PGS1, PHGDH, PIGL, PITX1, PLA2G4E, PLCG1, PLCL1, PLEKHB1, PLPP3, PLXDC2, PNPLA6, POU2AF2, POU4F1, PPM1H, PPP1R10, PRKCA, PRPF40B, PRUNE2, PTH1R, PTPN2, PTPRE, PTPRO, PXDN, RAB3IP, RAC1, RAET1E, RALB, RASGEF1C, RASGRF1, RBM26, RBM38, RBM5, RCC2, RERG, RFC5, RFTN1, RHCG, RIN2, RIT1, RNF145, RPRM, RPS6KA2, RPTOR, RTCB, SAMHD1, SBK1, SCAMP2, SCN2A, SCN7A, SCOC, SDK1, SECISBP2L, SELENOP, SEMA5A, SERINC2, SERPINA3, SGCD, SH2B2, SH3PXD2A, SHC4, SIPA1L2, SLC18A1, SLC1A7, SLC2A5, SLC45A3, SLC5A12, SLC61A1, SLC7A11, SLC9B2, SLFN11, SMARCD3, SMIM17, SNUPN, SNX14, SNX20, SNX29, SNX7, SOCS3, SORBS3, SORCS1, SP140L, SP4, SPAG1, SPARCL1, SPEG, SPOCD1, SPRED2, SRCAP, SREBF1, SRRT, ST6GALNAC3, STC2, STEAP1, STK11, STK32C, STRBP, STX2, STXBP6, SYDE1, SYN3, SYNGAP1, SYNGR1, TAC1, TAFA4, TBC1D16, TCERG1L, TCF3, TCF7L1, TEAD1, TEKT3, TENM3, TENM4, TEP1, THSD4, TIGD4, TINF2, TLR9, TMEM114, TMEM125, TMEM132C, TMEM151B, TMEM156, TMEM26, TMEM45B, TNFRSF4, TNIK, TNNT2, TNS1, TPD52, TPD52L2, TPK1, TPST1, TRAF3, TRAK1, TSN, TSPAN9, TUB, TULP4, UBE2S, UBE4B, UFM1, USP20, USP7, VAV1, VAV2, VAX2, VGLL4, VILL, VIM, VLDLR, VMP1, VPS26C, VSTM2B, VTI1A, VWA3B, WBP2, WDFY2, WDR81, WDR89, WHRN, WWP2, XRCC4, XRCC5, YWHAH, ZAP70, ZFHX3, ZNF230, ZNF311, ZNF365, ZNF408, ZNF532, ZNF560, ZNF575, ZNF667, ZNF680, ZNF774, ZNF835, ZPLD1
Column: Table1.XLSX-Suppl_Table_1-Unnamed_5
Caption: Click here for additional data file

Paper: PMC8763388
